Gene lists read by software from the paper's tables and supplementary files (Rummagene). Names were converted to human gene symbols, whatever the organism studied; row order is not kept.

Genes (18): AIM2 CARD8 CASP1 GSDMA GSDMB GSDMC GSDMD GSDME IFI16 IL18 IL1B NAIP NLRC4 NLRP1 NLRP3 NLRP6 NLRP9 ZBP1
Column: v1.xml-Table_1-Gene

Paper: PMC9614550
